Paper: PMC3705206
Gene lists read by software from the paper's tables and supplementary files (Rummagene). Names were converted to human gene symbols, whatever the organism studied; row order is not kept.

Column: main.nxml--Gene_or_locus
Caption: many candidate genes but the key challenge is to translate this to phenotypic relevance (**Table 1**)  Genes implicated in prion diseasePRNPRARBSTMN2ZBTB38-RASA2MTMR7NPAS2HECTD2Cpne8Stch
Genes (6): HECTD2, MTMR7, NPAS2, PRNP, RARB, STMN2
